Paper: PMC9640471
Gene lists read by software from the paper's tables and supplementary files (Rummagene). Names were converted to human gene symbols, whatever the organism studied; row order is not kept.

Column: fendo-13-1014581.nxml--Myokines
Caption: are needed to determine whether they are related to DN and, if so, how **Table 1**  Some myokines as currently definedIrisinMyonectinCHI3L1FABP3FGF21GDF15ApelinFSTL-1DPP-IVMG53METRNL
Genes (6): CHI3L1 FABP3 FGF21 GDF15 METRNL TRIM72
